Gene lists read by software from the paper's tables and supplementary files (Rummagene). Names were converted to human gene symbols, whatever the organism studied; row order is not kept.

Genes (9): MAP1LC3A, GAPDH, RUNX2, TNFSF11, ATG7, TNFRSF11B, BGLAP, ATG5, TNFRSF11A
Column: 13018_2023_Article_3826.nxml--Unnamed_0
Caption: expression in each sample. Primers synthesized by Genechem (Shanghai, China) are shown in Table **1**  Primers used for real-time PCRmiR-217(R)U6OCNRUNX2OPGRANKRANKLATG5ATG7Beclin-1LC3GAPDH

Paper: PMC10170763
